Gene lists read by software from the paper's tables and supplementary files (Rummagene). Names were converted to human gene symbols, whatever the organism studied; row order is not kept.

Genes (67): BCL6, BHLHE40, CCL2, CCR7, CCR8, CD163, CD19, CD2, CD3D, CD3E, CD4, CD68, CD69, CD79A, CD86, CD8A, CD8B, CTLA4, CX3CR1, CXCL13, CXCR3, CXCR6, DUSP4, FCGR3A, FGFBP2, FOXP3, GATA3, GZMA, GZMB, GZMK, HAVCR2, HLA-DPA1, HLA-DPB1, HLA-DQB1, HLA-DRA, IFNG, IL10, IL13, IL17A, IL21, IL7R, IRF5, ITGAE, KIR2DL1, KIR2DL3, KIR2DL4, KIR2DS4, KIR3DL1, KIR3DL2, KIR3DL3, LAG3, LAYN, LEF1, MS4A4A, MYADM, PDCD1, SELL, STAT1, STAT3, STAT4, STAT5A, STAT5B, STAT6, TCF7, TIGIT, TNFRSF9, VSIG4
Column: JCTH-10-090-s005.docx-0-Gene_markers
Caption: between LPAR6 and markers of monocytes and TAMs were similar to those in TIMER (**Supplementary Table 3**)  Correlation analysis between LPAR6 and related genes and markers of immune cells in tumor and normal tissues in LIHC  Click here for additional data file

Genes (44): CCR7, CCR8, CD2, CD3E, CD68, CD79A, CD8B, CTLA4, CXCR6, DUSP4, FCGR3A, FGFBP2, GZMA, GZMB, GZMK, HLA-DPA1, HLA-DQB1, HLA-DRA, IFNG, IL10, IL13, IL17A, IL21, IRF5, ITGAE, KIR2DL3, KIR2DL4, KIR2DS4, KIR3DL1, KIR3DL2, KIR3DL3, LAG3, LEF1, MS4A4A, MYADM, SELL, STAT1, STAT4, STAT5A, STAT5B, STAT6, STIM1, TCF7, VSIG4
Column: JCTH-10-090.nxml--Description
Caption: M1 and M2 macrophages and dendritic cells between immune marker genes’ expression in LIHC (**Table 2**)  Correlation analysis between LPAR6 and related marker genes of immune cellsCorCD8+ T cellCD8BT cell, generalCD3ECD2Naive T cellLEF1TCF7SELLEffector T cellFGFBP2FCGR3AEffector memory T cellDUSP4GZMKGZMAIFNGResident memory T cellITGAECXCR6MYADMB cellCD79AMonocyteCD115 (CSF1R)TAMCD68IL10M1 MacrophageIRF5COX2 (PTGS2)M2 MacrophageVSIG4MS4A4ANeutrophilCD11b (ITGAM)CCR7Natural killer cellKIR2DL3KIR2DL4KIR3DL1KIR3DL2KIR3DL3KIR2DS4Dendritic cellHLA-DQB1HLA-DRAHLA-DPA1BDCA-1 (CD1C)BDCA-4 (NRP1)CD11c (ITGAX)Th1STAT4STAT1IFNG (IFN-g)TNF-a (TNF)Th2STAT6STAT5AIL13TfhIL21Th17IL17ATregCCR8STAT5BTGFB1 (TGFb)T cell exhaustionCTLA4LAG3HAVCR2 (TIM-3)GZMB

Paper: PMC8845155
